Paper: PMC5811474
Gene lists read by software from the paper's tables and supplementary files (Rummagene). Names were converted to human gene symbols, whatever the organism studied; row order is not kept.

Column: fcell-06-00011.nxml--Name
Caption: required to promote the interaction between OTUD5 and p53. OTUD5 thus deubiquitinates PDCD5 at Lys97/Lys9**8**  List exhibiting the functions of DUBs involved in p53-mediated apoptosisUSP7USP10USP11USP2USP24USP29USP42USP9XOTUB1OTUD1OTUD5
Genes (11): USP29, OTUD5, OTUD1, USP2, USP9X, USP11, USP42, OTUB1, USP10, USP24, USP7
